Paper: PMC9537523 (part 2 of 5)
Source: Rummagene, which extracts columns of genes from supplementary tables. Genes are given as human symbols even where the study used another organism, and not in the table's order.

Column: 41467_2022_33364_MOESM7_ESM.xlsx-scores_wilcoxon_1_MONTH_ORG-EN3_n
Caption: fetal human cortex (CTX), LGE, or MGE at 7, 9, and 11 PCW8 (Fig. **4**)  Supplementary Data 4
Genes (974): ABHD14A, ABRACL, ACAP3, ACOT7, ACTB, ACTG1, ACTL6B, ACTR10, ACTR1A, ACYP1, ADD2, ADGRG1, ADGRL1, ADISSP, AFAP1, AGAP1, AGPAT1, AHDC1, AK1, AKAP6, AKAP9, AKIRIN1, AKIRIN2, AKR1C1, ALCAM, AMER2, AMPH, ANK3, ANKRD12, ANKRD18A, ANKRD46, ANTKMT, AP1S1, AP1S2, AP2B1, AP2M1, AP3S1, APBA2, APBB1, APC, APC2, APLP1, ARF1, ARF3, ARF4, ARFGEF3, ARG2, ARHGAP21, ARHGEF12, ARHGEF9, ARID4A, ARL16, ARL6IP5, ARL8A, ARMCX1, ARMCX3, ARPC1A, ARPC2, ARPC5, ARPP19, ASB8, ASGR1, ASIC1, ASIC4, ASXL3, ATAT1, ATCAY, ATE1, ATG101, ATOSB, ATOX1, ATP1A3, ATP1B1, ATP2B1, ATP5F1B, ATP5MC3, ATP5PF, ATP5PO, ATP6V0B, ATP6V0E2, ATP6V1A, ATP6V1D, ATP6V1F, ATP6V1G1, ATP6V1G2, ATP8A2, ATRX, AUTS2, B4GALNT1, BAALC, BAG1, BAG6, BASP1, BBLN, BCL2L1, BCL7A, BEND5, BEX1, BEX2, BEX4, BEX5, BICD1, BIN1, BLOC1S2, BLTP1, BMPR2, BRD4, BRK1, BSDC1, BTBD10, BTBD17, BTBD8, BTF3L4, BUD31, C11orf58, C14orf132, C1QTNF4, C1orf122, C22orf42, C2orf80, C3orf70, CA10, CA11, CACFD1, CACNA1A, CACNG8, CADM2, CADM3, CADPS, CALB1, CALB2, CALM1, CALM2, CALM3, CAMK2B, CAMK2N1, CAMK4, CAMKV, CAMLG, CAMSAP2, CARD19, CARS1, CASK, CCDC107, CCDC112, CCDC160, CCDC167, CCDC184, CCDC28B, CCDC88A, CCNI, CCSER2, CCT5, CD200, CD24, CD276, CDC42, CDIPT, CDK16, CDK5, CDK5R1, CDK5R2, CDKAL1, CDKN1C, CDKN2D, CELF3, CELF4, CELF5, CEP15, CEP170, CERS6, CFAP20, CFAP298, CFAP36, CFAP90, CFL1, CHCHD2, CHCHD6, CHD4, CHD9, CHGA, CHGB, CHL1, CHN1, CHODL, CHRNA3, CHST1, CIAO2B, CIBAR1, CISD1, CISD2, CLASP1, CLASP2, CLPP, CLTB, CLVS1, CMAS, CMIP, CMPK1, CNGB1, CNIH2, CNR1, CNRIP1, CNTN2, CNTNAP3B, COMMD3, COMMD9, CORO1A, COTL1, COX5A, COX7A2, CPE, CRABP1, CRIP2, CRMP1, CSDE1, CSNK1E, CSNK1G3, CSRNP3, CTXN1, CUTA, CXADR, CXXC5, CYB561, CYCS, CYRIB, DAAM1, DACH1, DACH2, DCC, DCLK1, DCTN1, DCTN3, DCX, DDAH2, DDX24, DDX5, DICER1, DISP2, DKK3, DLGAP4, DLL3, DMTN, DNAJA2, DNAJB6, DNAL4, DOK4, DPCD, DPF1, DPYSL2, DPYSL3, DPYSL4, DPYSL5, DRAP1, DRAXIN, DRD2, DST, DSTN, DTD1, DUSP1, DYNC1H1, DYNC1LI1, DYNC1LI2, DYNLL1, DYNLRB1, DYNLT1, DZIP3, EBF1, EBP, EFHC1, EFNB3, EIF1, EIF1B, EIF4A2, EIF4G2, EIF5A, ELAVL2, ELAVL3, ELAVL4, ELFN1, ELOVL4, EMX2, ENO2, EPB41, EPCIP, EPHB6, EPS8L1, ERC1, ETFB, ETFRF1, ETS2, EVL, F12, FABP5, FAIM2, FAM13C, FAM161A, FAM171B, FAM177A1, FAM204A, FAM216A, FAM229B, FAM241B, FAM89B, FBXL15, FBXO11, FEZ1, FEZF1, FGF13, FGF14, FHL1, FIBP, FKBP1B, FLOT1, FNBP1L, FOS, FRMD3, FSCN1, FSIP2, FTH1, FTL, FXYD6, FXYD7, G3BP2, GABARAPL2, GABBR1, GABRB3, GAP43, GDAP1, GDAP1L1, GDI1, GET1, GFOD2, GJD2, GLRX, GLRX5, GNAI1, GNAQ, GNAS, GNAZ, GNB1, GNB2, GNB5, GNG2, GNG3, GNG4, GNG8, GOPC, GPC2, GPM6A, GPR153, GPR161, GPR162, GPR176, GPR22, GRB2, GREB1L, GSE1, GSK3B, GSTA4, GTF2A2, GTF2I, GTF3A, GUK1, H3-3A, H3-3B, HAGH, HCFC1R1, HCRT, HDAC2, HERC1, HIC2, HK1, HMGCR, HRAS, HSP90AA1, HSPA8, IDS, IER2, IFT22, IFT27, IGDCC3, IGF1R, IGLON5, IGSF21, INA, INIP, INPP5F, INSM1, IP6K2, IRF2BP2, IRF2BPL, ISCA1, ISL1, ISYNA1, JAKMIP2, JPH4, JPT1, JUNB, KALRN, KCNIP1, KCTD10, KCTD16, KDM1A, KIAA0232, KIAA0930, KIAA1549, KIDINS220, KIF1A, KIF1B, KIF21A, KIF21B, KIF2A, KIF3A, KIF3C, KIF5A, KIF5C, KIFAP3, KLC1, KLF6, KLHDC8B, KLHDC9, KLHL35, KMT2E, KMT5B, L1CAM, LBH, LCMT1, LCOR, LEMD1, LIN7B, LMBR1L, LNPK, LOXL1, LRCH2, LRRN3, LRRTM4, LSM10, LTAP1, LUZP2, LY6H, MACO1, MACROH2A2, MAD1L1, MAP1A, MAP1B, MAP1LC3A, MAP1LC3B, MAP2, MAP3K13, MAP4, MAP6, MAP7D1, MAPK10, MAPK6, MAPK8, MAPK8IP1, MAPK8IP2, MAPRE2, MAPRE3, MAPT, MARCKS, MARCKSL1, MBP, MCRIP1, MCUB, MDGA1, MDH2, MEAF6, MEIS3, METRN, METTL5, MEX3A, MEX3B, MIEN1, MINDY2, MKRN1, MLLT11, MLX, MMD, MMP24OS, MOAP1, MORF4L1, MORF4L2, MPC2, MRAS, MRPL27, MRPS6, MSRB2, MTMR6, MTSS1, MTX2, MVB12B, MYCBP2, MYL12B, MYL6, MYL6B, MYT1L, MZT2A, NAA10, NALF1, NAP1L3, NAP1L5, NARF, NAV3, NBDY, NBEA, NCAM1, NCBP3, NCOR1, NDRG4, NDST3, NDUFA5, NDUFA8, NDUFAF5, NDUFB7, NDUFB8, NDUFC2, NDUFS6, NDUFS7, NDUFV2, NEBL, NECAB1, NECAB2, NECAP1, NEFL, NEFM, NEXMIF, NFASC, NFU1, NHERF1, NHLH1, NHLH2, NICOL1, NIPSNAP1, NKAIN4, NLN, NLRP1, NME3, NNAT, NOL4, NOS1AP, NOVA2, NPAS4, NPDC1, NRCAM, NREP, NRG1, NRN1, NRXN1, NRXN2, NSD3, NSG1, NSG2, NT5C2, NT5C3A, NT5C3B, NTM, NTMT1, NTRK3, NUDT14, NUDT3, NXPH4, NYAP1, OAZ1, OCIAD2, ODF2L, OLFM1, OLFM2, ONECUT1, ONECUT2, ONECUT3, OPCML, OPTN, P4HTM, PABPN1, PACRG, PACS2, PAFAH1B1, PAFAH1B3, PAK3, PAK5, PALM, PAM, PAPSS1, PARP6, PBRM1, PBX1, PCBP4, PCDH17, PCLO, PCMT1, PCNX4, PCP4, PCSK1N, PCSK2, PDE1A, PDE4B, PDE4DIP, PDE6D, PEA15, PEG10, PFDN2, PFDN4, PFKM, PGAP4, PGM2L1, PGRMC1, PHACTR1, PHACTR3, PHF21B, PHYHIPL, PIAS1, PIERCE1, PIN1, PIP4P2, PITHD1, PJA1, PJA2, PKIA, PKIG, PLD3, PLEKHA8, PLEKHD1, PLPPR1, PLPPR2, PLPPR3, PLXNA1, PMM1, PMVK, PNMA1, PNMA2, PNMA8A, PNPLA8, PODXL2, POLB, POU2F1, POU2F2, POU6F2, PPFIA2, PPM1G, PPME1, PPP1R11, PPP1R15A, PPP1R1A, PPP1R2, PPP2R2B, PPP2R5E, PPP3CB, PRADC1, PRAF2, PRCD, PRDX5, PRKAR2A, PRKAR2B, PRKCZ, PRKRA, PRKX, PRNP, PRPSAP2, PRRT2, PRXL2A, PSD2, PSMA7, PSMD8, PSMF1, PTMA, PTMS, PTPN5, PTPRN, PTPRN2, PTPRO, PTS, RAB1A, RAB2A, RAB33A, RAB3A, RAB3C, RAB5C, RAB6A, RAB7A, RAB9B, RABEP1, RAC1, RAC3, RAD21, RAP1GDS1, RB1CC1, RBFOX1, RBFOX2, RBFOX3, RBM4B, REEP1, REEP2, REEP5, RELN, REM2, RETREG2, REX1BD, RFK, RGMB, RGS17, RHOBTB3, RIIAD1, RIMS2, RIMS3, RND2, RNF11, RNF14, RNF146, RNF24, RNF5, ROGDI, RPS6KA2, RPS6KL1, RSBN1, RSBN1L, RSF1, RSPH9, RSPO3, RTL8C, RTN1, RTN2, RTN3, RTN4, RUFY3, RUNDC3A, RUNDC3B, SAMD14, SARAF, SBK1, SBNO1, SCAMP5, SCAPER, SCG2, SCG3, SCG5, SCN2A, SCN3A, SCN3B, SCN9A, SCOC, SDR39U1, SEC11C, SEC62, SELENOW, SEMA6D, SENP6, SERINC3, SERP2, SESTD1, SET, SEZ6L, SEZ6L2, SGIP1, SH3BGRL3, SH3BP5, SH3GL3, SHC4, SHISA6, SIRT2, SLC17A6, SLC1A6, SLC22A17, SLC25A14, SLC25A4, SLC2A13, SLC37A1, SLC4A8, SMAP2, SMARCA1, SMARCA4, SMARCB1, SMARCC2, SMC3, SMDT1, SMIM14, SMIM18, SMIM29, SMKR1, SMYD3, SNAP25, SNCA, SNCG, SNN, SNRPN, SNX4, SOBP, SORBS2, SORCS2, SOX11, SOX4, SOX5, SPAG9, SPATS2, SPIN1, SPINT2, SPTAN1, SPTBN1, SRD5A1, SRGAP1, SRGAP2B, SRGAP2C, SRGAP3, SRP14, SRP72, SRPK2, SRRM3, SRRM4, SRSF8, SSBP2, SSBP3, SSBP4, SSTR2, SSU72, STARD3NL, STMN1, STMN2, STMN3, STMN4, STMP1, STRAP, STRN4, STUB1, STX1A, STXBP1, SUCLA2, SULF2, SUMO2, SV2A, SVBP, SVIP, SYN1, SYNRG, SYP, SYT1, SYT13, SYT14, SYT4, SYT5, TAFA5, TAGLN3, TAOK3, TBCB, TBCC, TBPL1, TCAF1, TCEAL1, TCEAL3, TCEAL4, TCEAL7, TENM2, TERF2IP, TFAP2A, TFAP2B, THRA, THSD7A, TIMP2, TLCD3B, TLE5, TM7SF2, TMCC1, TMEM11, TMEM120A, TMEM132A, TMEM132B, TMEM14A, TMEM160, TMEM163, TMEM167A, TMEM169, TMEM178B, TMEM59, TMEM59L, TMEM9B, TMOD2, TMSB10, TMSB15A, TMSB4X, TMX4, TNPO1, TNRC6C, TOX2, TP53BP1, TPGS2, TPPP3, TRAPPC4, TRAPPC6B, TRIM2, TRIM27, TRIM36, TRNAU1AP, TSC22D1, TSC22D3, TSG101, TSPAN13, TSPAN5, TSPYL4, TTC3, TTC5, TTC9B, TTLL7, TUBA1A, TUBB, TUBB2A, TUBB2B, TUBB4A, TUBGCP4, TULP4, TXN, TXNIP, UBA1, UBC, UBE2B, UBE2D1, UBE2E2, UBE2E3, UBE3A, UBQLN2, UCHL1, UQCC6, UQCRC2, USP11, USP22, USP33, UVRAG, VAMP2, VAT1, VBP1, VDAC2, VDAC3, VGF, VSTM2A, VSTM2B, VSTM2L, VWA5A, WASF1, WBP2, WDR82, WDR83OS, WNK3, XKR4, XPR1, XTBD1, YIPF4, YPEL1, YWHAB, YWHAE, YWHAG, YWHAH, YWHAQ, YWHAZ, ZBED11, ZBTB38, ZC2HC1A, ZC3H13, ZCCHC12, ZCCHC18, ZFP90, ZFR2, ZIC2, ZNF117, ZNF281, ZNF428, ZNF462, ZNF503, ZNF580, ZNF608, ZNF652, ZNF71, ZNF804A, ZNF821, ZSCAN9, ZYG11B

Column: 41467_2022_33364_MOESM7_ESM.xlsx-scores_wilcoxon_1_MONTH_ORG-IN1_n
Caption: fetal human cortex (CTX), LGE, or MGE at 7, 9, and 11 PCW8 (Fig. **4**)  Supplementary Data 4
Genes (975): AASDHPPT, ABAT, ABHD14A, ABHD6, ABR, ACAP3, ACAT2, ACBD6, ACIN1, ACLY, ACO2, ACOT7, ACTB, ACTG1, ACTL6B, ACTR10, ACTR1A, ADGRG1, ADGRL3, ADISSP, ADRM1, AFAP1, AGAP1, AGPAT1, AK1, AKAP9, AKIRIN1, AKR1C1, AKR1C2, AMN1, ANK3, ANKRD11, ANKRD12, AP1S1, AP2B1, AP2M1, APBA2, APBB1, APBB3, APC, APC2, APLP1, ARF1, ARF4, ARG2, ARHGAP21, ARHGDIA, ARHGEF7, ARHGEF9, ARID4A, ARID4B, ARK2C, ARL4D, ARL6IP5, ARMH4, ARPC1A, ARPC2, ARPC3, ARX, ASB8, ASNS, ASPHD1, ASS1, ATAT1, ATCAY, ATF4, ATL1, ATOSB, ATOX1, ATP13A2, ATP1A3, ATP1B1, ATP2B4, ATP5F1B, ATP5F1E, ATP5IF1, ATP5MC1, ATP5MK, ATP5PO, ATP6V0B, ATP6V0E2, ATP6V1B2, ATP6V1D, ATP6V1G1, ATP6V1H, ATP8A2, ATRX, AUTS2, B4GALNT1, BACH2, BAG6, BASP1, BCL11A, BEX1, BEX2, BEX5, BIN1, BLOC1S2, BLOC1S4, BMPR2, BNIP3, BOP1, BRD3, BRK1, BSG, BTBD17, BZW2, C12orf75, C1QBP, C1QTNF4, C22orf42, CACNB4, CACNG8, CADM1, CALM2, CALM3, CAMKK2, CAMKV, CANX, CAPN1, CARHSP1, CARS1, CCDC107, CCDC112, CCDC184, CCDC28B, CCDC88A, CCT2, CCT5, CCT6A, CD200, CD24, CD320, CD59, CDC42, CDH6, CDK5, CDK5R1, CDKN2D, CELF1, CELF2, CELF3, CELF4, CELF5, CELSR3, CENPV, CEP15, CEP170, CFAP36, CFL1, CHCHD6, CHD3, CHD4, CHGA, CHGB, CHMP1B, CHMP5, CHN2, CHST1, CIAO2B, CISD1, CITED2, CKB, CLTB, CLUL1, CMIP, CMPK2, COA8, COMMD3, COPE, COPS3, CORO1A, CORO7, COTL1, COX5A, COX6A1, COX7A2, COX7B, COX8A, COXFA4, CREB3, CRELD2, CRIP2, CRMP1, CSNK1E, CSRNP3, CTNNA2, CUTA, CXADR, CYB5B, CYB5R3, CYCS, CYRIA, CYTH2, DACT1, DALRD3, DBN1, DCC, DCLK1, DCLK2, DCTN3, DCX, DDAH2, DDRGK1, DDX24, DDX5, DENND6B, DENR, DHCR7, DHX29, DHX36, DICER1, DIRAS3, DLGAP4, DLX1, DLX2, DLX5, DLX6, DNAAF2, DNAAF9, DNAJA1, DNAJB11, DNAJB5, DNAJB6, DNAJB9, DNAJC7, DNER, DPF1, DPYSL2, DPYSL3, DPYSL4, DPYSL5, DRAP1, DRAXIN, DSTN, DTD1, DUSP12, DUSP4, DYNC1H1, DYNC1I2, DYNC1LI1, DYNC1LI2, DYNLL1, DYNLRB1, DYNLT1, E2F3, EBP, ECEL1, EFNA3, EFNB3, EGLN2, EI24, EIF1, EIF1B, EIF2S2, EIF4A1, EIF4E, EIF4EBP1, EIF4G2, EIF5, EIF5A, ELAVL3, ELAVL4, ELOB, ELOVL4, EMC10, EMC7, ENAH, ENO2, EPHB1, EPN1, EPS8L1, ERG28, ETFB, EVL, FABP5, FADS2, FAM13C, FAM174A, FAM177A1, FAM222A, FAM222B, FAM229B, FAM241B, FAM89B, FASN, FBLIM1, FBXL15, FDFT1, FDPS, FEZ1, FEZ2, FGF19, FGF3, FGFBP3, FHL1, FIBP, FKBP1A, FKBP1B, FLOT1, FNBP1L, FNIP2, FSCN1, FSD1, FTH1, FXYD6, G3BP2, GABARAPL2, GABRB3, GAD1, GAD2, GADD45GIP1, GALP, GAP43, GDAP1, GDAP1L1, GDI1, GDPD5, GET1, GFOD2, GFRA1, GGH, GNAL, GNAO1, GNAS, GNB1, GNB2, GNG2, GNG3, GNG4, GNRH1, GPAA1, GPC2, GPM6A, GPR153, GPR162, GPX1, GRB2, GRIA1, GRIA2, GSK3B, GSTA4, GTF2A2, GUCY1B1, GUK1, H2AC6, H2BC21, H3-3A, H3-3B, HACD3, HAGH, HAX1, HCFC1R1, HCRT, HDAC2, HECTD4, HERC1, HERPUD1, HIP1R, HM13, HMGCR, HMGCS1, HMOX2, HNRNPAB, HNRNPDL, HPRT1, HRAS, HS3ST2, HSD11B1L, HSDL1, HSPA5, HSPA8, HTATSF1, ID2, IDH1, IDI1, IDS, IFRD1, IGFBPL1, IGLON5, IMPDH1, INA, INSIG1, IP6K2, IQSEC3, IRS2, ISL1, ISLR2, ITFG1, ITPA, JAKMIP2, JPH4, JPT1, JUP, KAT6B, KCNIP1, KCNMB4, KCNN1, KCTD13, KDM6B, KGD4, KIAA0930, KIAA1191, KIDINS220, KIF1A, KIF1B, KIF21A, KIF21B, KIF2A, KIF3A, KIF3C, KIF5B, KIF5C, KIFAP3, KLC1, KLF7, KLHDC8B, KLHL13, KLHL23, KLHL8, KPNA4, KRAS, L1CAM, LASP1, LCMT1, LDHA, LDOC1, LEMD1, LINGO1, LMBR1L, LMO3, LPGAT1, LRCH2, LRRC40, LRRC7, LSM1, LSM7, LTAP1, LY6H, LYPD1, LZTS1, MACO1, MACROH2A2, MAGEH1, MAGI2, MANF, MAP1A, MAP1B, MAP1LC3B, MAP2, MAP4, MAP4K4, MAP7D1, MAPK6, MAPK8, MAPRE3, MAPT, MARCKSL1, MARK3, MCTS1, MDH2, MEAF6, MED10, MEF2C, MEIS2, MEIS3, MEST, MEX3A, MEX3B, MIDN, MIEN1, MIF, MINDY2, MKRN1, MLLT1, MLLT11, MLLT3, MMADHC, MOB4, MORF4L1, MORF4L2, MPPED2, MRAS, MRPL41, MRPS21, MRPS34, MRPS6, MSMO1, MTCH1, MTCH2, MTDH, MTHFD2, MTMR4, MTSS1, MTX1, MVD, MVK, MYC, MYDGF, MYL12B, MYT1, NAA10, NALF1, NAP1L4, NARF, NAV1, NBDY, NCAM1, NCAN, NCBP2, NCBP3, NCOA7, NDFIP1, NDN, NDRG4, NDUFA5, NDUFA9, NDUFAB1, NDUFAF2, NDUFB10, NDUFB11, NDUFB7, NDUFB8, NDUFB9, NDUFS7, NDUFV2, NEFL, NEFM, NHP2, NICOL1, NIPSNAP1, NKIRAS2, NLRP1, NME1, NME3, NMNAT2, NMU, NNAT, NOL4, NOL4L, NOS1AP, NOVA1, NPDC1, NPEPPS, NPRL2, NQO2, NREP, NRP1, NRXN3, NSG1, NSG2, NT5C2, NT5C3A, NTRK1, NUCB2, NUDT3, NUP93, NXPH1, NYAP1, OAZ2, OCIAD2, ODC1, ODF2L, OLA1, OLFM1, OPTN, ORAI2, PABPN1, PAFAH1B1, PAFAH1B2, PAFAH1B3, PAK2, PAK3, PAK5, PAPSS1, PARP6, PBRM1, PBX1, PCBP1, PCBP4, PCDH17, PCMT1, PCNX4, PCP4, PCSK1N, PCSK7, PDCD2L, PDCD5, PDCL3, PDE9A, PEBP1, PEG10, PFDN2, PFDN4, PGAM1, PGAP4, PGM2L1, PGRMC1, PHACTR1, PHACTR3, PHF14, PHF20, PHF21B, PHYHIPL, PIN1, PJA1, PKIA, PLD3, PLEKHJ1, PLGRKT, PLPPR1, PLPPR2, PLXNA1, PMVK, PNMA1, PNMA2, PNPLA3, PODXL2, POLB, POP7, POU2F2, PPA1, PPIA, PPIB, PPIP5K2, PPM1K, PPP1R14B, PPP1R15A, PPP1R18, PPP1R1A, PPP1R7, PPP2R1A, PPP2R2B, PPP2R5E, PRADC1, PRDM12, PRDM16, PRDX2, PRDX5, PRKACB, PRKAR2A, PRKCB, PRKCZ, PRKX, PRMT1, PRPSAP2, PRRT2, PRXL2A, PSMA7, PSMB7, PSMD13, PSMD2, PTDSS1, PTMA, PTMS, PTTG1IP, PWP1, PYCR1, RAB11A, RAB11B, RAB1A, RAB2A, RAB31, RAB33A, RAB3A, RAB4B, RAB6A, RAB7A, RAB9B, RABEP1, RABIF, RAC3, RAP1GDS1, RAPGEF2, RAPGEF5, RASAL2, RASD1, RBFOX1, RBFOX2, RBM25, RBM3, RBM6, RBP1, RBX1, RCN2, REC8, REEP2, REM2, RFK, RFTN1, RGS19, RGS2, RHBDD2, RHOBTB2, RIPOR2, RND3, RNF113A, RNF181, RNF24, RNF5, ROGDI, RPAIN, RPL36AL, RPP25, RPS19BP1, RPS26, RPS6KL1, RRAGA, RSBN1L, RSF1, RSU1, RTCA, RTF1, RTF2, RTL8A, RTL8C, RTN1, RTN2, RTN3, RTN4, RUFY3, RUNDC3A, RUNDC3B, RUNX1T1, RUSC1, SAMD14, SARAF, SAT2, SBK1, SC5D, SCAPER, SCD, SCD5, SCG3, SCG5, SCGN, SCN2A, SCN3A, SCN3B, SCO2, SCRT2, SDF2L1, SDHB, SEC11C, SEC61A1, SEC61B, SEC61G, SEC62, SECISBP2, SELENOK, SELENOS, SEMA6C, SERINC1, SERP2, SESTD1, SETBP1, SEZ6, SEZ6L, SEZ6L2, SFXN3, SGIP1, SH3BGRL3, SH3BP5, SLC10A4, SLC1A2, SLC1A4, SLC25A11, SLC25A33, SLC25A4, SLC2A6, SLC32A1, SLC35B1, SLC35C1, SLC37A1, SLC38A1, SLC39A10, SLC39A3, SLC3A2, SLC52A2, SLC8A1, SLITRK6, SMARCA4, SMARCAD1, SMARCB1, SMARCC2, SMARCE1, SMC3, SMDT1, SMIM18, SNAP25, SNN, SNRPN, SNTG1, SNX4, SOBP, SOX11, SOX4, SP8, SPATS2, SPCS2, SPG21, SPINT2, SPTAN1, SPTBN1, SQLE, SREBF2, SRGAP1, SRP14, SRP19, SRRM3, SRRM4, SSBP2, SSR2, SSR4, ST8SIA2, ST8SIA3, ST8SIA4, STARD3NL, STMN1, STMN2, STMN3, STMN4, STRAP, STRBP, STRN4, STX12, STX1A, STX7, STXBP1, SUB1, SUMO2, SV2A, SVBP, SVOP, SYBU, SYP, SYT1, SYT5, TAGLN3, TAOK3, TBC1D14, TBCB, TBCC, TBPL1, TCEAL2, TCEAL4, TCP1, TDG, TENM2, TERF2IP, THRA, THSD7A, THY1, TIMP2, TIPRL, TKT, TLCD3B, TLE3, TLE5, TM7SF2, TMED2, TMEFF2, TMEM132A, TMEM14A, TMEM160, TMEM167A, TMEM198, TMEM25, TMEM35A, TMEM50A, TMEM59, TMEM59L, TMEM63B, TMEM9B, TMSB10, TMSB4X, TMTC4, TMX4, TNFRSF21, TNRC6C, TOR2A, TP53BP1, TP53I3, TPGS2, TPM3, TPPP3, TRAF4, TRAPPC1, TRIM2, TRIM36, TRIM9, TSC22D1, TSG101, TSHZ2, TSPAN13, TSPAN17, TSPAN5, TSPYL1, TTC28, TTC3, TTC5, TTC9B, TTLL7, TUBA1A, TUBA1B, TUBB, TUBB2A, TUBB2B, TUBB4A, TULP4, TXN, UBA1, UBE2D1, UBE2D2, UBE2S, UBQLN2, UCHL1, UCHL3, UFM1, UNC13A, UNC79, UQCC2, UQCR11, UQCRQ, USP11, VAMP2, VAPA, VAT1, VBP1, VCAN, VDAC1, VDAC2, VDAC3, VEZT, VGF, VKORC1, VOPP1, VPS26B, VPS28, VPS35, VPS37A, VPS4A, WDR47, WLS, WNK3, WNT7A, WSB2, XBP1, XKR4, XPR1, YARS1, YIPF2, YIPF4, YTHDF2, YWHAB, YWHAE, YWHAG, YWHAH, YWHAQ, YWHAZ, ZC2HC1A, ZC3H8, ZCCHC12, ZCCHC17, ZFAND5, ZFHX2, ZFHX3, ZIC2, ZIC4, ZNF281, ZNF423, ZNF428, ZNF583, ZNF821, ZPR1

Column: 41467_2022_33364_MOESM7_ESM.xlsx-scores_wilcoxon_1_MONTH_ORG-IN2_n
Caption: fetal human cortex (CTX), LGE, or MGE at 7, 9, and 11 PCW8 (Fig. **4**)  Supplementary Data 4
Genes (976): AAK1, AASDHPPT, ABAT, ABHD14A, ABL2, ABR, ABRACL, ACOT7, ACTL6B, ACTR10, ACYP1, ADD2, ADGRL1, AFAP1, AFF4, AGPAT1, AK1, AKAP13, AKAP6, AKAP9, AKR1C1, AKR1C2, ALCAM, AMN1, ANK2, ANK3, ANKRD12, ANKRD36, ANKRD36C, ANKRD46, ANKZF1, AP1S1, AP1S2, AP2M1, APBA2, APBB1, APC, APC2, APLP1, ARF3, ARG2, ARHGAP21, ARHGEF12, ARHGEF7, ARHGEF9, ARID4A, ARID4B, ARK2C, ARL4C, ARL6IP5, ARL8A, ARMCX1, ARMCX3, ARPC2, ARPC5, ARPP19, ARPP21, ARX, ASGR1, ASRGL1, ASXL3, ATAT1, ATCAY, ATL1, ATOX1, ATP13A2, ATP1A3, ATP1B1, ATP1B3, ATP2B1, ATP5F1E, ATP5IF1, ATP5MK, ATP6AP1, ATP6V0A1, ATP6V0B, ATP6V0E2, ATP6V1A, ATP6V1F, ATP6V1G2, ATP6V1H, ATP8A2, ATP9A, ATRX, AUTS2, B3GALT2, B4GALNT1, BACH2, BASP1, BCL11A, BCL2L1, BDP1, BEND5, BEX1, BEX2, BEX4, BEX5, BIN1, BLCAP, BLOC1S2, BLTP1, BMERB1, BOK, BRD10, BRD3, BRINP1, BRINP3, BRK1, BRWD1, BTBD8, BTG1, BTG2, BZW2, C1QTNF4, C1orf122, C1orf216, C22orf42, C2orf69, C2orf80, CACNA1E, CACNG8, CADM1, CADM3, CADPS, CALM1, CALM2, CALM3, CALY, CAMK2B, CAMK2N1, CAMKV, CAMLG, CAMSAP1, CAMSAP2, CAPN1, CARD19, CC2D1A, CCDC107, CCDC112, CCDC184, CCDC186, CCDC88A, CCNI, CCP110, CCSER2, CD200, CD24, CDC42, CDH7, CDH8, CDK5, CDK5R1, CDK8, CDKN2D, CELF1, CELF3, CELF4, CELF5, CEP15, CEP170, CFC1, CHCHD10, CHD5, CHD9, CHGA, CHGB, CHL1, CHMP5, CHN2, CHST1, CHST2, CIAO2B, CIRBP, CISD1, CLASP1, CLASP2, CLN8, CLSTN1, CLSTN3, CLTB, CLVS1, CMAS, CMIP, CNIH2, CNRIP1, CNTN1, COA8, COMMD9, COMTD1, CORO1A, COTL1, COX17, COX5A, COX6A1, COX7A2, CPE, CPEB3, CREG1, CRIM1, CRIP2, CRMP1, CSDE1, CSNK1E, CSRNP3, CTNNA2, CTTNBP2NL, CXADR, CXXC4, CYCS, CYFIP2, DAAM1, DACH2, DACT1, DBN1, DCLK1, DCTN1, DCTN3, DCX, DDX24, DEAF1, DEF8, DHPS, DHX36, DICER1, DIRAS3, DISP2, DKK3, DLG2, DLGAP4, DLL3, DLX1, DLX2, DLX5, DLX6, DMTN, DNAJB6, DNER, DNM3, DOK4, DPF1, DPP6, DPYSL2, DPYSL3, DPYSL5, DRAP1, DST, DSTN, DUSP1, DUSP4, DYNC1H1, DYNC1I1, DYNC1LI1, DYNC1LI2, DYNLRB1, DYNLT1, DZIP3, ECEL1, EFNB3, EGR1, EIF1, EIF1B, EIF4A2, EIF4E, EIF4G2, ELAVL2, ELAVL3, ELAVL4, ELOVL4, EMC7, ENHO, ENO2, EPB41L1, EPC1, EPCIP, EPHB1, ERC1, ERC2, ETFB, EVL, EXOG, F12, FABP5, FAIM2, FAM110A, FAM13C, FAM161A, FAM174A, FAM177A1, FAM241B, FAXC, FBLIM1, FBXL15, FBXL16, FBXL2, FBXO44, FEZ1, FGF13, FGF14, FGF19, FGF9, FKBP1A, FKBP1B, FLRT2, FNBP1L, FNDC4, FNIP2, FOS, FOSB, FRRS1L, FSCN1, FSD1, FTH1, FUCA1, FXYD6, FYN, G3BP2, GABARAPL1, GABARAPL2, GABRB2, GABRB3, GABRG2, GAD1, GAD2, GADD45G, GAP43, GAS7, GDAP1, GDAP1L1, GDI1, GDPD5, GET1, GFOD2, GFRA2, GGCT, GGH, GNAI1, GNAL, GNAO1, GNAQ, GNAS, GNB1, GNB2, GNG2, GNG3, GNG4, GNG8, GNPTAB, GNRH1, GPC2, GPHN, GPM6A, GPR162, GPR85, GRB2, GREB1L, GRIA1, GRIA2, GRID2, GRIN2B, GRM5, GSK3B, GSPT2, GSTA4, GTF2I, GTF3A, GUK1, H1-0, H3-3B, H4C3, HAGH, HCFC1R1, HDAC2, HECTD4, HERC1, HIP1R, HK1, HLTF, HMOX2, HOMER1, HP1BP3, HPCAL1, HPCAL4, HS3ST2, HSD11B1L, HSDL1, HSP90AA1, ICA1L, IDS, IER2, IFRD1, IGLON5, IMP3, INA, INPP5F, INSM2, IP6K2, IQSEC3, IRF2BP2, ISCA1, ISCU, ISL1, ISLR2, JAKMIP1, JAKMIP2, JPH4, JPT1, JUNB, KALRN, KCNIP1, KCTD13, KIAA0930, KIDINS220, KIF1A, KIF1B, KIF21A, KIF21B, KIF2A, KIF3A, KIF3B, KIF3C, KIF5A, KIF5C, KIFAP3, KIFC2, KIRREL3, KLC1, KLF12, KLF6, KLF7, KLHDC10, KLHDC9, KLHL23, KLHL42, KMT2E, KMT5B, KRAS, L1CAM, LAMTOR2, LCMT1, LCOR, LDOC1, LEMD1, LINGO1, LMBR1L, LNPK, LONRF2, LPCAT4, LPGAT1, LRATD1, LRRC4C, LRRN3, LSM10, LUC7L3, LY6H, MACF1, MACO1, MAGEH1, MAGEL2, MAGI1, MAGI2, MAP1A, MAP1B, MAP1LC3A, MAP1LC3B, MAP2, MAP4, MAP6, MAP7D1, MAP9, MAPK10, MAPK6, MAPK8, MAPRE2, MAPRE3, MAPT, MARCKSL1, MAST1, MATCAP1, MAX, MDH1, MEAF6, MED10, MEF2C, MEIS3, MESP1, MEST, METTL5, MFF, MIEN1, MINDY2, MKRN1, MLLT11, MLLT3, MMD, MOAP1, MORF4L1, MORF4L2, MPC1, MPC2, MPHOSPH8, MRAS, MRFAP1L1, MRPS6, MT-CYB, MT-ND2, MT-ND4, MTCH1, MTF2, MTMR4, MTSS1, MTURN, MTUS1, MTX2, MYCBP2, MYL6B, MYO5A, MYT1, MYT1L, MZT2A, N4BP2, NALF1, NAP1L3, NAP1L4, NAP1L5, NAPB, NARF, NAV1, NAV2, NBDY, NBEA, NCAM1, NDFIP1, NDN, NDRG4, NDUFA12, NDUFA5, NDUFA8, NDUFB10, NDUFB4, NDUFS7, NECAP1, NEDD4L, NEGR1, NEXMIF, NFASC, NFU1, NICOL1, NKX6-1, NLRP1, NME3, NMNAT2, NMU, NNAT, NOVA1, NPAS4, NPDC1, NQO2, NRCAM, NRDC, NREP, NRP1, NRP2, NRSN1, NRXN1, NRXN2, NRXN3, NSD3, NSG1, NSG2, NT5C3A, NT5C3B, NTM, NUAK1, NUCB2, NUDT3, NXPH1, NYAP1, NYAP2, OAZ1, OCIAD1, OCIAD2, ODF2L, OGA, OLA1, OLFM1, OLFM2, OPTN, OSBPL8, OXCT1, P4HTM, PABPN1, PACRG, PAFAH1B1, PAFAH1B3, PAK3, PAK5, PAK6, PAPSS1, PARP6, PBX1, PCDH17, PCDH9, PCLO, PCMT1, PCP4, PCSK1N, PDE4D, PDE4DIP, PDE6D, PEBP1, PEG10, PFDN2, PFDN4, PGAP1, PGAP4, PGM2L1, PGP, PGRMC1, PHACTR1, PHACTR3, PHF14, PHYHIPL, PIANP, PIAS1, PIK3R1, PIP4K2B, PITHD1, PJA1, PJA2, PKIA, PLCL1, PLD3, PLEKHA1, PLPPR1, PLPPR2, PLPPR3, PLXNA1, PNMA2, PNMA8A, PNPLA8, PODXL2, POLB, POU2F2, PPA1, PPFIA2, PPM1K, PPP1R15A, PPP1R1A, PPP1R2, PPP1R9A, PPP2R2B, PPP2R5B, PPP2R5E, PPP3CA, PPP3CB, PRAF2, PRDM2, PREPL, PRKACB, PRKAR2A, PRKAR2B, PRKCB, PRKCZ, PRKRA, PRKX, PRMT2, PRR7, PRRC2B, PRRC2C, PRRT2, PSD2, PTBP3, PTMS, PTOV1, PTPN5, PTPRN, PTPRO, PTS, R3HDM2, RAB10, RAB14, RAB1A, RAB2A, RAB31, RAB33A, RAB3A, RAB3B, RAB3C, RAB6A, RAB6B, RAB9B, RABAC1, RABEP1, RAC3, RALGAPA1, RALYL, RASAL2, RASD1, RASGRF1, RBFOX2, RBM4, RCAN2, RCAN3, REEP2, REEP5, RERE, RETREG2, REV3L, RFK, RFTN1, RGS17, RGS2, RHBDD2, RIMS2, RIPOR2, RND3, RNF10, RNF11, RNF24, RNF5, RNF8, RNMT, ROGDI, RPAIN, RPS6KL1, RRAGA, RSBN1, RSF1, RTF1, RTN1, RTN2, RTN3, RTN4, RUFY2, RUFY3, RUNDC3A, RUNDC3B, RUSC1, SARAF, SAT2, SBK1, SBNO1, SCAMP1, SCAPER, SCARB2, SCD5, SCG3, SCG5, SCGN, SCN2A, SCN3A, SCN3B, SCN9A, SCOC, SDC3, SEC11C, SEC62, SELENOW, SERINC1, SERINC3, SERP2, SESTD1, SETBP1, SEZ6L, SEZ6L2, SFXN3, SGIP1, SH3BP5, SH3GL3, SHD, SHF, SHISA5, SHISAL1, SHTN1, SIRT2, SIX3, SKIL, SLC12A5, SLC1A2, SLC1A4, SLC1A6, SLC22A17, SLC25A4, SLC32A1, SLC8A1, SLCO3A1, SLITRK6, SMAP1, SMAP2, SMARCA4, SMARCC2, SMARCD3, SMC3, SMIM18, SMIM29, SMPD3, SNAP25, SNCA, SNN, SNRPN, SNTG1, SNX10, SOBP, SOX11, SOX4, SP8, SPINT2, SPTAN1, SPTBN1, SRCIN1, SRGAP1, SRP14, SRPK2, SRRM3, SRRM4, SRSF8, SSBP2, SSBP3, SSBP4, ST3GAL5, ST8SIA2, STMN1, STMN2, STMN4, STRBP, STRN4, STX12, STX1A, STXBP1, SULF2, SULT4A1, SV2A, SVBP, SVOP, SYBU, SYN1, SYNGR3, SYNRG, SYP, SYT1, SYT13, SYT14, SYT5, TAF9, TAGLN3, TANC2, TAOK3, TBCB, TCAF1, TCEAL2, TCEAL3, TCEAL4, TCEAL7, TCF20, TCP1, TENM2, TERF2IP, THEM4, THRA, THY1, TIMP2, TLCD3B, TLE5, TM2D3, TM7SF2, TMCC1, TMEFF2, TMEM14A, TMEM160, TMEM169, TMEM196, TMEM35A, TMEM50A, TMEM59L, TMEM74B, TMEM9B, TMOD2, TMSB10, TMSB15A, TMX4, TNIK, TNRC6B, TNRC6C, TOP2B, TOX2, TRAPPC4, TRIM2, TRIM36, TRPC4, TSC22D1, TSG101, TSHZ2, TSPAN13, TSPAN17, TSPAN5, TSPYL4, TTC3, TTC9B, TTLL7, TUBA1A, TUBB, TUBB2A, TUBB2B, TUBB4A, TUBG2, TULP4, TXN, TXNDC16, U2SURP, UBC, UBE2E2, UBE2E3, UBE2S, UBE2V2, UCHL1, UGCG, UNC5D, UPF3B, UQCC6, UQCR10, UQCRC2, USP11, USP15, USP33, VAMP2, VAPA, VAT1, VBP1, VCAN, VDAC1, VDAC2, VDAC3, VGF, VOPP1, VPS26B, VPS29, VSNL1, VSTM2L, VTI1B, WDR82, WFDC2, WHR1, WIPF3, WNK2, WNK3, WSB1, WSB2, XKR4, XPR1, YPEL1, YWHAB, YWHAE, YWHAG, YWHAH, YWHAQ, YWHAZ, ZBED11, ZBTB38, ZC2HC1A, ZC3H13, ZCCHC12, ZCCHC18, ZFHX2, ZFHX3, ZFHX4, ZFR2, ZIC2, ZNF281, ZNF292, ZNF32, ZNF428, ZNF583, ZNF652, ZNF821, ZNF91, ZNHIT3
